Paper: PMC7643328
Gene lists read by software from the paper's tables and supplementary files (Rummagene). Names were converted to human gene symbols, whatever the organism studied; row order is not kept.

Column: fimmu-11-544768.nxml--Locus
Caption: HLA-A*02:434, HLA-C*14:02:13, and HLA-DRB1*14:145; the data are available on Allele frequency and published (14–16). **Table 2**  Hardy Weinberg equilibriumHLA-AHLA-CHLA-BHLA-DRB1HLA-DQB1HLA-DPB1
Genes (6): HLA-DRB1, HLA-DPB1, HLA-C, HLA-DQB1, HLA-A, HLA-B
